Gene lists read by software from the paper's tables and supplementary files (Rummagene). Names were converted to human gene symbols, whatever the organism studied; row order is not kept.

Genes (1203): AAMP, AARS1, AATF, ABCB7, ABCF3, ACAD10, ACIN1, ACO1, ACO2, ACTL6A, ACTR1B, ACTR8, ADNP, ADSL, ADSS2, AFG2A, AFG2B, AFG3L2, AGO1, AHCTF1, AHCY, AHSA1, AIMP1, AIMP2, ALG11, ALG2, ALYREF, ANAPC10, ANAPC11, ANAPC2, ANAPC4, ANAPC5, ANP32A, ANP32E, AP2S1, AP4B1, APAF1, AQR, ARCN1, ARL2, ARMC7, ARPC4, ARPC5L, ASF1A, ASF1B, ASNSD1, ASPM, ATAD2, ATAD2B, ATAD3A, ATIC, ATL2, ATP2A2, ATP5F1A, ATP5MC3, ATP5ME, ATP5PO, ATP6AP1, ATP6V0B, ATP6V0C, ATP6V1A, ATP6V1D, ATR, AURKA, AURKB, B9D2, BANF1, BAZ1B, BBS10, BCAT2, BIRC5, BMS1, BOLA2, BOLA3, BRCA1, BRCA2, BRIX1, BTF3L4, BUB1B, BUB3, BUD23, BUD31, BYSL, BZW1, CACYBP, CAD, CAPRIN1, CAPZB, CARS1, CBX3, CCAR2, CCDC124, CCDC86, CCNA2, CCNB2, CCNH, CCNT2, CCT2, CCT3, CCT4, CCT5, CCT6A, CCT6B, CCT7, CCT8, CDC123, CDC16, CDC20, CDC23, CDC25C, CDC34, CDC37, CDC40, CDC45, CDC5L, CDC6, CDC73, CDCA7, CDIPT, CDK1, CDK3, CDK5RAP1, CDK7, CDK9, CDT1, CEBPZ, CENATAC, CENPA, CENPI, CENPM, CENPP, CENPS, CETN2, CETN3, CFAP298, CFL1, CHAF1A, CHAF1B, CHD2, CHD4, CHEK1, CHEK2, CHKA, CHMP2A, CHORDC1, CIAO1, CIAO2B, CIAO3, CINP, CKAP2, CKAP5, CKS2, CLASRP, CLIP1, CLP1, CLSPN, CLTC, CMSS1, CNOT1, CNOT7, CNOT8, COA5, COA6, COASY, COG4, COIL, COPA, COPB1, COPB2, COPE, COPS3, COPS4, COPS5, COPZ1, COQ4, COX10, COX15, COX17, COX18, COX5B, COX7A2, COX7C, COXFA4, CPSF2, CPSF7, CSE1L, CSNK2A2, CSNK2B, CSTF1, CSTF2T, CTPS1, CTPS2, CUL4A, CUL4B, CWC27, CYCS, DAD1, DAP3, DARS1, DBR1, DCTN2, DCTN3, DCTN5, DCTPP1, DDB1, DDOST, DDX10, DDX17, DDX18, DDX19B, DDX20, DDX21, DDX23, DDX24, DDX31, DDX4, DDX46, DDX47, DDX49, DDX5, DDX50, DDX51, DDX52, DDX54, DDX56, DDX60, DDX60L, DEK, DGCR8, DGUOK, DHDDS, DHFR, DHODH, DHX15, DHX16, DHX30, DHX38, DHX57, DHX8, DHX9, DIMT1, DIS3, DIS3L, DIS3L2, DKC1, DLAT, DLST, DNAAF10, DNAJA3, DNM1L, DNM2, DNMT1, DOCK4, DOHH, DONSON, DRG1, DRG2, DTL, DTYMK, DUSP11, DYNC1H1, DYNLL1, E2F7, EARS2, EBNA1BP2, ECD, ECT2, EDC3, EDF1, EEF1A1, EEF1B2, EEF1D, EEF1E1, EEF1G, EEF2, EFTUD2, EIF1AD, EIF2A, EIF2AK1, EIF2B1, EIF2B2, EIF2B3, EIF2B4, EIF2S1, EIF2S2, EIF3A, EIF3CL, EIF3D, EIF3F, EIF3G, EIF3I, EIF4A1, EIF4A3, EIF4G1, EIF4G2, EIF4G3, EIF4H, EIF5, EIF5B, EIF6, ELAC2, ELAVL1, ELF1, ELL, ELL2, ELP1, EMC7, EME1, ENO1, ENOPH1, EP300, EPRS1, ERCC2, ERCC3, ERGIC3, ESCO1, ESPL1, ESS2, ETF1, ETFA, EXO1, EXOSC10, EXOSC2, EXOSC4, EXOSC5, EXOSC7, EXOSC8, FAM50A, FARS2, FARSA, FARSB, FAU, FBH1, FBL, FDPS, FDXACB1, FEN1, FIP1L1, FKBP6, FNTB, FOXM1, FPGS, FTSJ3, FXR2, GABPB1, GADD45GIP1, GAPDH, GART, GCH1, GEMIN4, GEMIN5, GEMIN6, GEN1, GFER, GGPS1, GINS1, GINS2, GINS3, GLE1, GMPR2, GMPS, GNB1L, GNL1, GNL3L, GON4L, GOSR2, GPKOW, GPN1, GPN2, GPN3, GRPEL1, GRPEL2, GRWD1, GSPT1, GSPT2, GTF2B, GTF2E1, GTF2H3, GTF3A, GTF3C1, GTF3C2, GTPBP3, GTPBP4, GTSE1, GUK1, H2AZ2, H6PD, HARS1, HARS2, HAT1, HAUS1, HAUS3, HAUS4, HAUS5, HAUS8, HDAC3, HEATR1, HELLS, HELZ2, HINFP, HINT1, HK2, HMGB2, HMGCR, HMGCS1, HMMR, HNRNPA0, HNRNPAB, HNRNPC, HNRNPDL, HNRNPH2, HNRNPK, HNRNPL, HNRNPR, HNRNPU, HNRNPUL1, HSCB, HSD17B10, HSPA14, HSPA4, HSPA5, HSPA9, HSPBP1, HSPD1, HSPE1, HSPH1, IARS1, IARS2, IDH3B, IDH3G, IGHMBP2, ILKAP, IMP3, IMP4, IMPDH1, INO80, INTS11, INTS13, INTS3, INTS4, INTS5, IPO4, IPO8, ISCU, ISG20L2, ITPA, KANSL1, KANSL2, KANSL3, KARS1, KATNA1, KCTD19, KDELR1, KHDRBS1, KHSRP, KIF11, KIF15, KIF20B, KIFC3, KIN, KNSTRN, KPNA1, KPNA3, KPNA7, KPNB1, KRI1, LAMTOR2, LARP4, LARP7, LARS1, LARS2, LAS1L, LDHA, LENG8, LGALS4, LIG1, LLPH, LMNB1, LRPPRC, LRR1, LRRC47, LSM1, LSM2, LSM3, LTN1, LTO1, LTV1, LUC7L, LYAR, MAGOH, MAGOHB, MAPRE1, MARS1, MASTL, MAT1A, MAT2A, MAU2, MCAT, MCM2, MCM3, MCM3AP, MCM5, MCM6, MCM7, MCRS1, MDH1, MDN1, MED17, MED20, MED21, MED22, MED23, MED27, MED8, MELK, METAP1D, METTL14, METTL16, METTL2A, METTL2B, METTL5, MFAP1, MIX23, MKKS, MLH1, MMS22L, MNAT1, MND1, MORC3, MORF4L2, MOV10, MPHOSPH10, MRPL10, MRPL12, MRPL16, MRPL17, MRPL21, MRPL23, MRPL3, MRPL33, MRPL34, MRPL36, MRPL38, MRPL39, MRPL4, MRPL45, MRPL51, MRPS14, MRPS15, MRPS16, MRPS18A, MRPS2, MRPS22, MRPS24, MRPS25, MRPS35, MRPS5, MRPS6, MRRF, MSH2, MSH6, MTG2, MTHFD1, MTIF3, MTOR, MTPAP, MTRF1, MVD, MYBBP1A, MYC, MYG1, MYSM1, MZT2B, NAA10, NAA15, NAA25, NAP1L1, NAPA, NARS1, NARS2, NAT10, NCAPD2, NCAPH, NCBP1, NCBP2, NDC80, NDE1, NDUFA13, NDUFAB1, NDUFAF4, NDUFB2, NDUFB3, NEDD8, NELFB, NEMF, NFS1, NGDN, NHP2, NIF3L1, NIP7, NKAP, NKRF, NLE1, NME1, NME2, NOB1, NOC4L, NOL10, NOL11, NOL12, NOL6, NOL8, NOL9, NOP10, NOP16, NOP2, NOP56, NOP58, NOP9, NPAT, NPIPB5, NPM3, NRDE2, NSA2, NSD2, NSF, NSL1, NSUN2, NTHL1, NUBP1, NUDC, NUDCD2, NUDCD3, NUDT21, NUF2, NUP107, NUP133, NUP155, NUP160, NUP188, NUP214, NUP35, NUP85, NUP93, NUP98, NUS1, NVL, NXT1, OAT, OGDH, OLA1, ORC1, ORC3, ORC6, OSBP, OSGEP, OSGEPL1, PABPC1, PABPC4, PABPN1, PAFAH1B1, PAK1IP1, PAM16, PAN2, PAPOLA, PARK7, PCID2, PCLAF, PCNA, PDCD11, PDCL3, PDF, PDHA1, PDHA2, PDS5B, PEBP1, PES1, PFAS, PFDN2, PFDN4, PGAM1, PGD, PGK1, PGK2, PHB1, PHB2, PHF5A, PI4KB, PIF1, PIH1D1, PIK3C2A, PIN4, PKLR, PLK1, PLK3, PMF1, PMPCB, PMS1, PMS2, PNN, POC1A, POGZ, POLA1, POLA2, POLD2, POLD3, POLDIP3, POLE, POLE2, POLI, POLQ, POLR1A, POLR1B, POLR1C, POLR1D, POLR1E, POLR1F, POLR1G, POLR2A, POLR2B, POLR2C, POLR2D, POLR2F, POLR2H, POLR2I, POLR2J2, POLR2K, POLR2L, POLR3A, POLR3B, POLR3C, POLR3E, POLR3H, POP4, PPA1, PPAN, PPAT, PPIE, PPIG, PPIL2, PPIL3, PPOX, PPP1CB, PPP2CA, PPP2CB, PPP2R1A, PPP4C, PPP6R1, PPP6R2, PRDX3, PRDX4, PRELID1, PRIM1, PRMT1, PRMT3, PRMT5, PRORP, PRPF19, PRPF31, PRPF38B, PRPF4, PRPF6, PRPF8, PRPS1, PRPSAP2, PSMA1, PSMA2, PSMA3, PSMA5, PSMA6, PSMA7, PSMB1, PSMB2, PSMB3, PSMB4, PSMB5, PSMB6, PSMB7, PSMC1, PSMC2, PSMC3, PSMC3IP, PSMC4, PSMC5, PSMC6, PSMD1, PSMD11, PSMD12, PSMD13, PSMD14, PSMD2, PSMD3, PSMD4, PSMD6, PSMD7, PSMD9, PTCD3, PTPMT1, PUS1, PUS7, PWP1, PWP2, QARS1, QRSL1, QTRT1, RAB1A, RABGGTB, RACGAP1, RAD17, RAD21, RAD51, RAD51C, RAD54B, RAE1, RAN, RANGAP1, RARS1, RARS2, RAVER1, RBBP4, RBBP5, RBBP6, RBBP7, RBM19, RBM25, RBM27, RBM34, RBM39, RBM4, RBM8A, RBMX, RBX1, RCC1, RCL1, RCN2, REXO4, RFC2, RFC3, RFC4, RFC5, RFK, RFT1, RGPD2, RHOA, RIOK1, RIOK2, RNF40, RNGTT, RNMT, RNPC3, RPA1, RPA2, RPA4, RPAP1, RPL10, RPL10A, RPL11, RPL12, RPL13, RPL13A, RPL14, RPL15, RPL17, RPL18, RPL18A, RPL19, RPL23, RPL23A, RPL24, RPL26, RPL26L1, RPL27, RPL27A, RPL3, RPL30, RPL31, RPL32, RPL34, RPL35, RPL36, RPL36AL, RPL37, RPL37A, RPL38, RPL3L, RPL4, RPL5, RPL6, RPL7A, RPL7L1, RPL9, RPLP0, RPN1, RPN2, RPP14, RPP30, RPS10, RPS11, RPS12, RPS13, RPS14, RPS15, RPS15A, RPS16, RPS18, RPS19, RPS2, RPS21, RPS23, RPS25, RPS27A, RPS3, RPS3A, RPS4X, RPS5, RPS6, RPS7, RPS8, RPS9, RPSA, RPTOR, RPUSD2, RRM1, RRM2, RRM2B, RRN3, RRP1B, RRP8, RRP9, RSL24D1, RTCA, RTF2, RUVBL1, RUVBL2, RWDD4, SACK1D, SACM1L, SAE1, SAMM50, SAP30BP, SARS1, SARS2, SART1, SART3, SCD, SDAD1, SDHA, SDHB, SEC11A, SEC11C, SEC13, SEC61A1, SEC61A2, SEH1L, SERF2, SET, SETX, SF1, SF3A1, SF3A2, SF3B2, SF3B3, SFPQ, SHCBP1, SHMT1, SLC25A5, SLC2A13, SLC7A6OS, SMARCA1, SMARCA2, SMARCA4, SMARCB1, SMARCC2, SMC1A, SMC1B, SMC2, SMC3, SMC4, SMG1, SMG5, SMG6, SMNDC1, SMS, SMU1, SNIP1, SNRNP200, SNRNP25, SNRNP27, SNRPD1, SNRPD2, SNRPD3, SNRPE, SNRPF, SNRPN, SNX4, SNX5, SON, SPAST, SPC24, SPC25, SPG7, SPOUT1, SRBD1, SRCAP, SRF, SRP54, SRPK1, SRRM1, SRRT, SRSF1, SRSF2, SRSF3, SRSF4, SRSF5, SRSF6, SRSF7, SRSF9, SSRP1, SSU72, STOML2, STRAP, SUB1, SUCLA2, SUGP1, SUMO1, SUPT5H, SUPT6H, SYNCRIP, SZRD1, TACC3, TACO1, TAF1, TAF1C, TAF6, TAF6L, TALDO1, TANGO6, TARS1, TARS2, TARS3, TBCB, TBCC, TBCD, TBPL1, TCEA2, TCEA3, TCEANC2, TCP1, TDRD12, TENT4A, TEP1, TERF2, TEX10, TFIP11, TFRC, THOC2, THOC5, THOC7, THUMPD1, TIA1, TICRR, TIMCC, TIMELESS, TIMM10, TIMM23, TIMM44, TIMM8A, TIPIN, TK1, TMA7, TMPO, TMX2, TNPO3, TOMM40, TOMM5, TOMM7, TOP1, TOP2A, TOP3B, TP53BP1, TP53RK, TPI1, TPRKB, TPT1, TPX2, TRAP1, TRAPPC1, TRIP12, TRMT1L, TRMT2A, TRMT2B, TRMT61B, TRMU, TRNAU1AP, TROAP, TRPM7, TRRAP, TRUB1, TSEN2, TSLIG1, TSNAX, TSR1, TSR2, TSSC4, TTC1, TTC27, TTI1, TTK, TUBB, TUBG1, TUBGCP2, TUBGCP4, TUBGCP5, TUBGCP6, TUFM, TUT1, TXNL4A, TYMS, U2AF1, U2AF1L4, U2AF2, UBA1, UBA52, UBAP1, UBE2A, UBE2I, UBE2M, UBL5, UBL7, UBQLN1, UBXN7, UMPS, UNG, UPF1, UPF2, UPF3B, UQCRC1, URB2, USP16, USP28, USP39, USP5, USPL1, UTP14C, UTP15, UTP20, UTP25, UTP6, VARS1, VARS2, VCP, VDAC1, VKORC1L1, VMP1, VPS25, VPS28, VPS29, VPS52, WARS1, WARS2, WDR12, WDR3, WDR33, WDR36, WDR43, WDR46, WDR5, WDR7, WDR70, WDR74, WDR75, WDR77, WDTC1, WEE1, WNK1, WRAP53, WRN, XAB2, XPO1, XPO6, XPOT, XRCC5, XRCC6, YAE1, YARS1, YARS2, YIF1A, YME1L1, YRDC, YTHDC1, YTHDC2, YTHDF2, YWHAB, YWHAQ, ZBTB11, ZC3H14, ZC3H18, ZC3H4, ZMAT2, ZNF326, ZNF335, ZNF593, ZWILCH
Column: mmc4.xlsx-All_Hs_ML_Predictions-Supplementary_Table_S2_Genes_predicted_to_be_essential_in_human_by_machine_learning

Paper: PMC7096750
